Paper: PMC12504314
Source: Rummagene, which extracts columns of genes from supplementary tables. Genes are given as human symbols even where the study used another organism, and not in the table's order.

Column: fmicb-16-1668089.nxml-Table_1-Primer_name
Genes (8): NFKBIA IL2 TGFB1 IL1B STAT1 IL6 JUN HSP90AA1

Column: Supplementary_file_1.docx-1-name
Genes (120): CHRM4 KCNH2 PIK3CG CYP3A4 SPP1 CASP8 ALOX5 MMP1 IKBKB CHRM1 PLAU SERPINE1 THBD NQO1 MAPK14 NR3C1 PRKCB PON1 LTA4H IL1B TRPV1 STAT1 HSP90AA1 SLPI MMP9 GSTM1 BCL2L1 ADRB2 TOP2A ERBB3 PTGS1 XDH GSTA2 FN1 PPP3CA PPARA CD40LG CTNNB1 CYP1A1 ICAM1 SELE CTSD IL4 TGFB1 AKT1 CHRM3 CXCL10 MAPK1 PRKCA EGFR HMOX1 MAPK8 MMP3 AHR MMP2 DPP4 NFKBIA NOS3 OPRM1 CA2 GJA1 HSPB1 AR PPARD CXCL11 IGF2 IRF1 CCND1 IL6 CHRM2 MCL1 PTEN NR1I2 CHRNA7 IL1A HIF1A BCL2 RAF1 CCL2 ERBB2 PTGS2 CXCL2 NR1I3 PARP1 CASP7 TNF NOS2 CYP1B1 CASP3 MYC SOD1 CHUK PRKCD MAOA IGFBP3 NFE2L2 MPO ESR1 HTR2A VCAM1 IFNG NCF1 GSK3B IL10 PPARG PRKACA ESR2 RXRA PTGER3 JUN RELA HAS2 IL2 CLDN4 SLC6A2 CDKN1A CXCL8 SLC6A4 AKR1C3 TP53
